Paper: PMC10746258
Gene lists read by software from the paper's tables and supplementary files (Rummagene). Names were converted to human gene symbols, whatever the organism studied; row order is not kept.

Column: mbio.01688-23-s0002.xlsx-S1_Table_Interacted_Candidate_g-Unnamed_1
Caption: mbio.01688-23-s0004.xlsxPrimers used in qRT-PCR experiments  Click here for additional data file
Genes (622): AASDHPPT, ABCB7, ABCE1, ABCF1, ABL2, ACBD6, ACO1, ACO2, ACSS3, ADAR, ADH5, AFAP1, AGAP5, AGO1, AGO2, AHCY, AHRR, AHSA1, AKAP13, AKAP8, AMBRA1, ANKFY1, ANKRD16, ANP32A, ANXA11, AP2A2, AP2B1, APEX1, ARAP1, ARIH2, ARMC8, ASB14, ASCC3, ASH1L, ASNSD1, ATP5F1A, ATP5F1B, ATP5MF-PTCD1, ATP5PF, ATP6V1C2, AUTS2, AXIN2, BCAP31, BCL2L2-PABPN1, BEX3, BLM, BLOC1S1, BLTP2, BRCA1, BRD1, BRD9, BTN2A1, BUD13, C5orf22, CAB39, CALD1, CALM2, CAPN15, CAPRIN2, CC2D1B, CCAR2, CCDC117, CCDC138, CCDC180, CCDC34, CCDC57, CCDC71, CCDC86, CCNG1, CD2AP, CDC20, CDC42BPB, CDK1, CDK12, CDKN1B, CEBPB, CEP152, CEP170, CEP57, CHCHD4, CHD8, CHMP1B, CHPT1, CHTF18, CIC, CIP2A, CLIC4, CLK3, CLNS1A, CMTR1, CNN3, COA6, COG2, COIL, COL4A1, COL6A1, COPA, COPS2, COPS6, COQ9, COX17, COX20, COX6B1, CPAP, CPNE3, CREB3L2, CSNK1D, CSPP1, CSTF2T, CTCF, CYREN, CYTH3, DBF4B, DBN1, DBNL, DCAF8, DCBLD1, DCP2, DCPH1, DCTN5, DDX10, DDX11, DDX23, DDX49, DEPDC5, DERL1, DHODH, DHX16, DHX36, DHX8, DICER1, DNA2, DNAJB11, DNAJC13, DNAJC3, DNASE1, DNM1, DSE, DSTN, DYRK1A, E2F3, EBP, EDF1, EHD4, EI24, EIF2AK2, EIF3J, EIF4A3, EML1, EPB41, EPB41L3, EPS15, ERCC1, ERH, EXOC7, EXOC8, EXT2, EZH2, FAM117B, FAM171A1, FAM8A1, FANCA, FANCD2, FAR1, FARSA, FASN, FBRSL1, FBXW11, FEM1A, FEM1B, FEN1, FH, FLVCR1, FOXJ3, FOXP1, FXR2, GALNT10, GANAB, GATAD2B, GCFC2, GEMIN6, GFM1, GGA3, GGPS1, GLIPR1, GORASP2, GOSR1, GPATCH1, GPATCH11, GPATCH2, GPI, GPT2, GRAMD1A, GRWD1, GSTP1, GTF2H3, GTPBP6, GTSE1, GUCD1, H1-0, HACD3, HARS1, HAX1, HBD, HBS1L, HDAC4, HERC1, HIP1, HK1, HMGCR, HMGN5, HNRNPK, HNRNPL, HNRNPUL1, HOOK3, HOXD10, HSD17B4, HSPA4L, IFT57, IGF2BP1, INO80E, INTS13, INTU, IPO5, ISG20L2, ISY1, ISY1-RAB43, ITGB1, ITSN1, JAK1, JAM3, JARID2, JMJD6, JOSD1, KAT14, KCTD20, KDELR1, KDM5B, KDM5C, KIAA1549, KIAA1958, KIDINS220, KIF21A, KIF2C, KIZ, KLC2, KLHDC4, KMT2A, KMT2B, KMT2E, KMT5B, KPNA3, KRR1, LAMB2, LARS1, LENG8, LEO1, LGMN, LLPH, LMAN2, LMNA, LMTK2, LRCH1, LTA4H, MAD1L1, MAD2L1, MAGOHB, MAP2K7, MAP4K4, MAPK1IP1L, MAPK9, MBTPS1, MED13L, MEPCE, METAP2, METTL13, MEX3A, MFSD11, MNAT1, MOB1A, MPHOSPH10, MRFAP1L1, MRPL37, MRPL46, MRPS17, MRPS26, MRPS34, MSL1, MT-ATP8, MTERF2, MYCBP2, MYO6, MZT2A, NAA10, NAA50, NACC1, NCLN, NDUFA10, NDUFAB1, NDUFB11, NDUFV1, NEDD8, NEDD8-MDP1, NELFB, NEMF, NFXL1, NGDN, NID2, NISCH, NKD1, NOAZFP, NOC3L, NOL11, NOMO1, NOP16, NOP2, NPIPB3, NRDC, NUDT16, NUP133, NUP214, NUPR1, OBSL1, OCRL, ODR4, OGT, OTUD6B, OXLD1, P3H1, PABPN1, PACS2, PAF1, PALLD, PARK7, PARP6, PAXBP1, PCLO, PCMT1, PCMTD2, PCNP, PDCD10, PDCD11, PEDS1-UBE2V1, PER2, PEX5, PFDN5, PFN1, PGD, PHB1, PHF23, PHF5A, PHF8, PHTF1, PIGS, PIK3R2, PIN1, PLK1, PLXND1, PMM2, PMPCB, PMS1, POLR1G, POLR2E, POLR3D, POLR3K, POLRMT, PPP1R26, PPP2R1B, PPP2R2A, PPTC7, PRCC, PRDM4, PRDX3, PRMT1, PRPF38A, PRPF39, PRPS1, PRR12, PRRC2A, PSMB5, PSMC3, PSMC4, PSMC5, PSMD3, PSME3, PTCD1, PTP4A1, PTP4A2, PTPN1, PTPN12, PTPRG, PTRH2, PTRHD1, PVR, RAB11FIP1, RAB13, RAB8B, RAD18, RAD23B, RAD51AP1, RADX, RAI1, RAI14, RANBP3, RAPH1, RBBP8, RBM10, RBM15B, RBM19, RBM23, RBM33, RBSN, RCHY1, REPIN1, REST, REXO4, RFC2, RFX1, RHOB, RMND5A, RNF111, RNF169, RNF34, RNPS1, RPF2, RPL17, RPL17-C18orf32, RPP14, RPRD2, RPS24, RPS8, RRBP1, RREB1, RRM1, RRM2, RRP36, RSL24D1, RSRC2, RTN3, RTRAF, RUFY2, RUVBL1, RYK, SAE1, SAFB2, SALL2, SAP130, SAP30BP, SCO1, SCP2, SCRIB, SCYL1, SDCCAG8, SDE2, SEC13, SEC23A, SEC23IP, SERPINH1, SF3B3, SHQ1, SIK3, SIN3B, SKI, SKIC3, SLC16A1, SLC20A1, SLC22A5, SLC25A6, SLC39A7, SLC3A1, SLC5A6, SLC7A6, SLC7A6OS, SMARCA1, SMC5, SMG6, SNAP47, SNF8, SNRNP70, SNRPF, SNW1, SNX22, SPAG9, SPIRE1, SPIRE2, SPRED2, SPRTN, SPTAN1, SPTBN2, SRBD1, SRRM1, SRSF5, SSR3, STAG1, STAG2, STAU1, STC2, STIL, STK24, STRBP, STT3B, STX16, SUCLA2, SUMO1, SUPT5H, SUPV3L1, SYF2, TACC1, TAF6, TANC1, TARDBP, TARS1, TBC1D31, TCAF1, TCEAL9, TCF3, TCP11L1, TDG, TEAD1, TENT2, TEX15, TFDP1, THAP12, THRAP3, TICRR, TIMELESS, TJAP1, TLE1, TLE3, TLE4, TM9SF2, TMED3, TMED8, TMEM245, TMPO, TNPO2, TOMM70, TRAPPC12, TRIM24, TRIM27, TRIO, TRMT13, TSC2, TSPYL1, TSR3, TTC14, TTC19, TUB, TUBB, TUBB4B, TUBGCP2, TUBGCP6, TUFM, TULP4, TXNDC12, TXNL4A, TYMS, UBE2D2, UBE2V1, UBE3A, UBL4A, UHMK1, UNC45A, UPF1, UQCRC1, USP33, USP40, USP53, UTP14A, UTP14C, UTP18, UTP20, UTP23, UTP3, VAC14, VIM, VMP1, VPS13D, VPS41, WDR11, WDR75, WDR76, WTAP, XPO5, XRN1, YJEFN3, YTHDF3, ZBED1, ZBED4, ZBTB21, ZBTB33, ZBTB34, ZBTB4, ZBTB40, ZBTB44, ZC3H7A, ZCCHC17, ZCCHC8, ZDHHC9, ZFAND1, ZFP41, ZFR, ZFTRAF1, ZKSCAN2, ZKSCAN8, ZNF205, ZNF260, ZNF263, ZNF280B, ZNF445, ZNF503, ZNF512B, ZNF543, ZNF638, ZNF655, ZNF664, ZNF777, ZNF805, ZNFX1, ZW10, ZWINT, ZZEF1

Column: mbio.01688-23-s0004.xlsx-Sheet1-Table_S3_Primers_used_in_qPCR_experiments
Caption: mbio.01688-23-s0004.xlsxPrimers used in qRT-PCR experiments  Click here for additional data file
Genes (13): ACTB, AXIN2, BCL9, BCL9L, CCND1, CTNNB1, DVL2, GAPDH, LEF1, NKD1, TCF7, WNT10B, WNT7A
